Paper: PMC7193132
Source: Rummagene, which extracts columns of genes from supplementary tables. Genes are given as human symbols even where the study used another organism, and not in the table's order.

Column: HEP4-4-724-s001.xlsx-TableS3-Supporting_TABLE_S3_Genes_Allocated_to_the_6_760_SNPs_When_SNPs_Were_Located_Within_Genes_n_261
Caption: The demographics and clinical features of these 1,920 patients are found in Supporting Table **S1**  Table S1‐S12  Click here for additional data file
Genes (201): TNFSF15 GABBR1 TNFSF8 LEMD2 VWA7 MUCL3 ZNF165 SLC17A2 HLA-DPA1 TMEM39A CISD2 NCR3 ZSCAN12 ZSCAN31 ZPBP2 H1-3 MUC22 PPP1R10 RXRB DDX39B C2 LY6G6F-LY6G6D APOM H2AC7 HLA-DQB2 RIPOR2 POLR1H TNXB NOTCH4 PGBD1 ZNF184 ABHD16A PBX2 PRRC2A HLA-E IKZF3 HLA-B DCDC2 GSDMB H2BC5 NEU1 PPP1R18 WHR1 H2BC12 BTN2A1 GPLD1 HSPA1L GPANK1 SLC44A4 HLA-DPB1 POGLUT1 EGFL8 OR11A1 OR2H1 DHX16 NRM HSPA1B HLA-DRA H4C8 BTN3A2 H4C6 GRM4 CLIC1 PPP1R11 ADAM20 ZKSCAN4 ZNF391 CFB PSMB8 SFTA2 PACSIN1 MORN5 MRPS18B TRIM26 SCGN BAG6 IP6K3 H3C1 BTN2A2 ATAT1 KIFC1 H1-2 MOG GNL1 HLA-DOA ZFP57 ABCF1 CDSN TRIM39-RPP21 TRIM27 PDGFD MAS1L BTNL2 SLC17A1 PSMB9 IL7R MANBA HFE HLA-G GPSM3 TRIM31 NFIB AGER STAT4 HLA-DMB RING1 COL11A2 MICB DDR1 SLC39A7 TSBP1 TAP1 HLA-C TRIM40 ARHGAP31 PRR3 ZSCAN23 CAPSL ZNF322 ZSCAN26 SLC9B2 HLA-A TAP2 HLA-F MSH5 POU5F1 ETS1 PSORS1C2 HLA-DQA1 ZKSCAN3 HSD17B8 UBE2D3 RPS10-NUDT3 BRD2 ABT1 ATP6V1G2 TIMMDC1 SLC9B1 GPX6 TCF19 FLOT1 UBD CARMIL1 PRSS16 C6orf136 CYP21A2 MDC1 ORMDL3 TRIM39 TRIM38 MICA ITPR3 MLN PGAP3 CD58 FKBPL PSORS1C1 MED6 HLA-DQB1 NFKB1 HLA-DQA2 VARS2 CD80 DAXX BTN3A3 CCHCR1 LY6G6C H3C4 MCCD1 BTN3A1 MUC21 ILRUN ZSCAN9 VARS1 SCAND3 DDAH2 TRIM10 EHMT2 KCNMA1 HLA-DOB UQCC2 LY6G5B SKIC2 TUBB HSPA1A TRIM15 FMN1 RNF39 DXO LSM2 SLC17A3 NUDT3 NFKBIL1 SLC17A4 PRKCB SYNGAP1 BAK1 PRKG1 GPX5 MRS2 LY6G6F

Column: HEP4-4-724-s001.xlsx-TableS4-Supporting_TABLE_S4_Significant_Genes_From_the_Microarray_Analysis_n_1_574
Caption: The demographics and clinical features of these 1,920 patients are found in Supporting Table **S1**  Table S1‐S12  Click here for additional data file
Genes (1369): FGF23 CHST13 PPCDC HLA-DQB2 TDG SPC25 ARGLU1 NPLOC4 ACER2 IL6R BAGE PLEKHG4 UPP2 MLXIP TRIQK SLC39A14 CASTOR1 P2RY6 KDM4C CAMTA1 IRS2 MAFF CASZ1 KCTD1 RASD1 KBTBD3 TADA1 ZSCAN18 FRY IRF9 HBG1 KIF15 DMRTA1 MESP1 SHD CXCR3 CDV3 FOXA3 YTHDC1 LRIG1 CBX2 KLRG1 CCNB2 VPS37B DDIT4L ALDH1A3 DUSP16 CNIH3 IL4R PALMD ARL5B MELK COMMD8 ANXA11 PBK BUB1 TMEM86A CPVL FOSL1 C14orf132 DTX1 OSGIN1 TM4SF1 H1-5 XKR4 SLC5A1 CRABP2 DNHD1 ZNF396 MYADM CENPQ TLE1 JUNB EGR2 PCLAF DPY19L3 SFRP1 LTF NLRC4 KLF11 DDAH1 AKAP19 BANK1 DEF6 SOCS2 MAP2K3 REM2 ADAM19 UNC119 RNASE13 FCRL2 ARHGEF5 FLT1 TMEM87A AQP11 OSGEPL1 TMEM169 PCDHGA3 JCHAIN FAM76A CPSF7 PPARD TAC3 ADAMDEC1 SLC34A2 PCDHGB7 USP31 GDF10 WEE1 SLC6A19 RNF152 KDM6B PCDH20 ELMOD2 VEGFA HACD4 GPR4 FMO1 ATP1A1 USP32 TRIM34 ZNF121 CAPG SRF LDLR PCID2 APOLD1 CLSTN2 FAM43B SUSD3 TRIM15 SOCS3 FOXO6 PHF8 TMEM9 MAP3K8 CDCA2 EFCAB7 DNAJC3 LIPA PILRB SERPINA1 SPATA13 NFATC4 MAB21L2 CNTLN PDZD8 ADAMTS4 SLC66A3 PSTK SF1 RGS18 CXCR6 TCAF2 MUC20 CAMK1D MATN4 SACK1E DENND4A RUNX1 NAMPT C12orf76 OPHN1 FBXO6 AOPEP IER3 ANKRD18A RFX2 H3C10 KIAA0040 MSR1 DNAJC28 N4BP2L1 SART1 MPRIP DUOXA2 ARMC8 TDRD10 GZMK CRP NFIL3 PNOC RND1 KDM7A ARHGAP23 C8orf48 PCP4L1 NAIP TCIM KLK11 MYBPH SLC2A8 CFAP91 ASPM DBNL C5AR1 SLC25A37 NEK6 CAPN3 NOP2 NLRP7 PTPRCAP TCL1B ABCC2 KCNJ8 WFDC1 MNS1 CEBPE SLF2 YBX3 TNFRSF10B AKNA IFNLR1 SINHCAF WNT10A DNAH5 COBL KCNE3 SLC19A3 LONRF3 IFNGR1 POMZP3 KIF1B ERICH3 MTRR ZACN ANK3 CIC TCF7L2 LCN2 KRT18 GTSF1 MND1 KCNMA1 BHLHE40 HOPX IL16 CCL7 RPS3A RIPK4 CDKN2C MLLT6 BORCS6 LSG1 AKIRIN1 CCNL1 ARHGEF7 GLIS3 MDGA1 ZNF616 GPR137 CD72 NINL FOS ABL1 PKIB MXD1 VGLL3 HJURP CIT LIF ATG2A TEF DENND6B EPHA1 EIF4G3 RTN4R SUN1 SMG7 KCNAB1 CD83 COMP CD244 MTUS2 LRRC32 CCDC121 STARD13 CDH19 FOXC1 SSC5D IL1RN ZNF778 UPP1 RIOK2 SYT12 IFITM10 ODAD4 CD274 SOWAHD SDHD ANKRD22 KLHL31 RRN3 BTLA RNF103 ADTRP BEST4 DUSP19 RBPMS TTBK1 MT1E CUX2 CCK CXCL10 MS4A1 TLR3 QSOX1 MAN2C1 ZFP36L2 SFTPC MLF1 SH2D1A PXMP4 TREX1 ARHGEF10 AMOTL1 GPR179 COL4A5 SMPX THEMIS BCL2L10 STEAP4 MED18 NR4A2 LAX1 LRRFIP1 PTTG1 TJP2 SHROOM1 RPL27A ZNF572 PRSS22 KALRN FNDC3B MACROD2 RPS6KA5 CREG2 SULT1C2 CRADD H4C2 ABLIM1 ZFAND5 H4C4 TRAPPC14 TEAD4 OSM KIF20A IDO1 CCL2 PTPRG CNTNAP2 DUSP1 P2RY10 TIMM23B TLR8 MC1R ACTRT3 FFAR4 TP53INP1 EXOC7 BMP4 HLA-DPB1 RNASET2 ELL PTGS2 CCR2 PRR15L TIPARP RGS1 CFAP96 IRF1 IL18R1 KLRD1 CELSR1 BACH1 BMP2 EFNA4 RPS21 NPHS2 OGDH SLC7A1 ID2 FOLR2 PTX3 CDC37L1 KLHL15 TNC SRRT SERPINE1 PTPRF LIPT2 FAM110C H3C2 MTR CHST3 JMJD6 TMEM217 ADAMTS9 ACAT1 MMP2 ABTB3 MACF1 SLC38A2 GZF1 BRD4 KIF5C UBALD1 KCNN3 MARCHF3 ANGPTL8 PER2 PVR SCIMP ABLIM3 HEXIM2 MAGI1 SYT2 PGAP1 S100A12 TSTD2 TAGAP TP73 TPPP3 KIAA1671 CEACAM6 HECTD2 WDR25 ZNF581 MTCL1 RABGAP1L PNRC1 EXT1 ABCG8 ST8SIA1 IKBKB CCNB1 RAD54L2 FADS6 PRR3 ARHGEF37 FOSB ZC3H12A DOK7 TGM2 MAP4 AREG LRRC7 CD79B DDX21 CPNE6 TLE3 HIPK3 COQ4 FUT3 PRDX4 ZNF436 CXCL8 GZMA SPEN AVPR1A DDIAS SLFN13 MFAP5 SMN1 CEBPB ZDHHC11 CSRNP3 SPATA21 USP2 E2F6 SPATA6L ARF3 CDC25A KCNB1 NKG7 CDCA3 RMND1 MAT2A FXYD3 SOX7 NUMBL ATP2B4 SPHK2 MTMR11 RAD51AP1 SLC20A1 ZFP36 BACH2 DOT1L AMBRA1 ESPL1 GAPVD1 ADRB2 AS3MT CCL19 NFATC1 BORA AGFG1 GEMIN2 SARDH TSHZ3 LDB1 NXN HSPG2 DOCK5 CCL18 ZNF709 MAP1LC3B ZNF658 IL13 CYP7A1 ATRX PRKCG ZDHHC2 LPIN1 CCDC167 FAM13A TTLL5 TNFRSF1A AMACR ZBTB21 SMIM10L2B PGPEP1L TAB3 GRHL1 KRT79 ZNF667 PMPCA SFN TEX264 CXCL3 TAMALIN PMP22 TRAF3IP3 AVP MT1X ANGPTL2 TRIM59 PIERCE2 FYB1 SLC25A34 RBBP8NL OAS2 LRCH1 GADD45G KLF13 HES2 CAPN12 OIP5 ENHO FABP1 CACNA2D1 DNM3 HIPK2 RABL2B CCL11 ZBED2 ANKFY1 TMPRSS2 IGFBP6 C1QTNF7 VMA22 CD99 MEIG1 MZB1 PRSS50 GLI3 OLFM2 EGR3 PHACTR1 ZBED8L PLA2G2C CD40LG ADAMTS1 HLA-DQA1 SLC25A23 ZNF646 IWS1 RHOB C1orf226 CLDN4 BCAR1 TMEM185B HBM KLF4 HOMEZ IFNG BAIAP2 CEP83 UBD PIGS LAIR2 PPP1R18 JMJD7-PLA2G4B ADGRA3 TNXB CDKN1A C7orf25 GABRB3 DDX3Y APOBEC3G USP43 PRDX3 FASLG CDCA7 BTK GJB1 FAT2 SEPTIN1 NEURL1 IGLON5 HEPACAM ACKR4 EPB41 KLRC1 SMG1 LRRC8B PFKFB3 PTPN14 TBX3 KCNJ9 IFIT2 TMEM158 SEC31B AGR2 AMOTL2 SCGB1A1 MTHFD2L PPM1F ALAS1 HSPA6 SACK1D CCDC57 IL6 GNL3 LIG3 PROM2 SLCO4A1 SCN7A TNFAIP3 POLR1A CREM POSTN ZFP14 DOK4 BUB1B TLN1 KIRREL1 RNGTT CCDC134 BCAS1 EPS8L1 ARID5B MICAL2 FKBP5 GPRIN3 ZNF792 FILIP1L TREM2 EVI2A TMEM74 CAPN8 HES1 HLA-DMB BTBD9 RHPN2 NFE2 CHRNA10 SERPINB8 POLE2 FCRL6 ICOS SIRPG GINS2 PCNA SRSF6 CNTNAP3B NFASC JAKMIP2 KDM4B CNOT12 PRKCB PEG3 GIMAP7 CYP21A2 FAM107A IFIT3 RAC2 HIVEP1 GCNT1 SMPDL3B CAMSAP2 ZBED11 SECISBP2 TLR7 CCDC112 TOR3A CYSLTR1 CHST4 HERC3 C19orf33 GPER1 CYP27B1 CHSY1 UBE2T MLXIPL LRATD2 DNM1L TFF2 PTPRO COL12A1 ZNF816 HAS2 NFKBIA AKAP12 ZBTB24 MSANTD3 LY6G5B NAA35 PLEKHH2 CD96 NR4A3 PDS5A GPAT3 AFG2B TLCD3A PRXL2C DCAF1 RIPOR3 TSC22D2 SLC10A7 P2RX3 CYB561D1 DNAJC27 NPSA ITM2A LEF1 TMEM60 SPRY2 PDZRN4 AIRE SAXO6 SEC14L2 LMTK1 ICAM4 SRSF11 BCOR GATA4 NOS1AP ELL2 CISH KRT16 CHAC1 ANKRD11 MYO15B PHYKPL ADISSP B3GNT5 MYC RNASE2 SRPX TFF1 IFIT1 TNFRSF17 SIRT4 GULP1 SUCNR1 CRIP3 TIMD4 KLF7 P4HA1 KRT80 CATSPERB NCR3LG1 MREG NIPAL3 PHLDB1 OGG1 FTCDNL1 SLC13A5 CEP55 SLMAP TRAF4 PPP2R1B LTB MBNL2 SDC4 COQ8A PLPP3 B4GALT5 DZIP1L NYNRIN CD160 KIAA1217 IL33R SLC1A3 HMBOX1 ERN1 GPRIN2 PARD3 NMNAT1 PLAUR MYO15A RTP3 INHBB MAGEB1 HSD17B7 POU5F1 NOP58 PLXNA2 KCNJ10 PRIM1 USP42 PPP1R10 GJB3 RIOX2 IL1RAP SLC14A1 CTNND2 VAC14 RAB27A KCNH2 NKD2 PIM3 PPP2R2A RSPH1 ITGB8 MUC6 ZNF331 PRB4 INHBA HLA-DPA1 DCP1B FNDC5 ZSCAN16 GBP5 TRAT1 ANKRD55 PHACTR2 TRIP12 COL5A1 SAMD12 CCDC152 P2RY12 FCAR YPEL2 C1QB ZKSCAN4 LMF1 PCDHB16 ALKAL2 KCNH8 HGF AEN MPLKIP NT5C2 ASB1 CORO1B MVB12B COL11A2 CD52 MYOT RNF180 ING4 TMEM178B HIVEP2 CARD16 IL15RA PDIK1L ZMYND8 GABPB1 NOCT INTS6 RRBP1 LCE1E NAGS HSPB6 UNC5CL HVCN1 PCDH9 IHH OR10H2 MMP1 HLA-F EIF2S3 HUS1B THAP2 TFEC SGK1 SAMD3 NGF PRR11 GATA2 TLR10 SHROOM3 VWA1 SPIB KRT222 ASTE1 BTBD19 PCNX4 ZNF589 FAM20A MARCO TRA2B MON2 AFDN GFM1 NAPSA CEP19 MCC SIM1 CLCF1 EAF2 CCL3L3 C1orf54 RAP1GAP MXD3 OSMR SLAMF6 SORBS1 GOSR2 UGT2A1 DDX5 ELOVL2 IGFBP1 HTR2B COL27A1 SYS1 S100P NAALADL1 NAA15 CCDC38 ZC3H13 UBE2D3 PROK2 PKHD1 TGFBR2 MAN1B1 H2AC17 EIF5 NIPSNAP3B TRPV6 EFCC1 SGO2 JAKMIP1 MAPDA ZNF214 ZNF367 MAT2B CRIPTO CTSZ CCNC HTR6 PIK3R5 RIPK3 ARHGAP21 ASXL3 TIFAB RTP4 RREB1 SPTBN1 PDE4D FAM124B HSPA2 CDK1 SMURF2 DBP CXCL9 RBM43 CENPF SNRPC MST1 FA2H PDLIM5 COL21A1 MTMR7 EDN2 ASB2 SIT1 ZSWIM4 NAT2 RSKR CREB5 EGR1 ASCL5 SLC17A4 CEBPA TSPYL2 GCSAM CEACAM20 CASR KLF6 NECTIN4 DUSP5 RPRD1A DMTF1 RBM14 ACVR1B SEC61A2 PHLDB2 PRIMA1 ATP1B2 TRAPPC2 B4GALT1 RNF186 FHIP1A FARP1 TMEM45B HELB RRP12 SAMD9L WNK2 RND3 SPRY4 HEATR1 VCL CDT1 AMER1 CCN2 FIBIN CRISPLD2 NLRP11 GPR65 LCN9 ALOX5AP PHF14 HOXB6 GAK ZBED8 TEAD3 TMEM40 IARS1 NEUROG3 MCHR1 CHSY3 GK UBE2C PALM2AKAP2 HELZ2 MNMIP1 XCL1 C1QTNF12 ENTPD7 PPP6R1 AHCTF1 CSRNP1 ENTREP3 TNFRSF13C AGBL5 UBAP2L CCL5 SLC5A6 PDLIM3 GIMAP2 FOXD2 ZNF217 CAMSAP1 PLOD2 CEP85L GPAT2 ERN2 MYO1G LRRC3 FOXO1 CASP1 ARFRP1 CD48 SLC2A3 SIGLEC15 GPR34 CYP2B6 SLC6A8 PKP3 SNX3 ZKSCAN3 LRRC39 AKR1B1 ADM NDST3 SOWAHC CCN1 DHRS9 NDC80 TBX10 DNAJC5B TREM1 GPR18 EID3 CHAT AAK1 C19orf25 SOCS1 CX3CR1 PPP1R15A CPEB3 NCAM1 MISP ADAMTS13 PIGL RPGR BBS12 RADIL THPO FLT3 FOXQ1 DUSP6 SRRM2 PCDHB9 ZNF671 TCN2 MTHFD1L DNAH1 TM7SF2 IP6K3 MLYCD P2RY2 CTSL BAG3 USB1 C1QA HOXC4 RCL1 FDCSP GPM6B NRF1 GOLPH3 EVA1C SPSB1 MINDY1 CD3D STK17A SDS KCNJ2 ETNK2 NAPEPLD NELL2 YTHDF1 STRN3 HM13 BICDL2 IQCN KLF5 SOX13 PXDC1 JADE1 S1PR3 VPS37A FCRL3 ZNF850 RAI1 ENO3 LURAP1L CLEC12A MS4A4A MUC1 C2orf92 DST EHD4 PDLIM7 EDN1 ITPKA UNCX SAA2 NUF2 THBS1 FHL2 MAP3K6 ZSWIM6 CHEK2 PDPR EPHA2 GNAT2 DSCAML1 DCANP1 ETS2 H2AC16 EME2 HLA-DMA TRMT11 YAP1 STAT3 ZNF460 MB21D2 SGMS2 APOB ADCY10 TTK FGFR1 SP5 CRYAB DNAH6 DDX60 HMMR SLC2A14 ATF3 IMMT DHX34 PHLDA1 GRM2 ODC1 ETNK1 TAS2R13 WNT5A COL13A1 ELF3 CA13 SLC26A1 GMNN LGALS9 CLC MAB21L3 NAV2 EEIG2 PLIN5 HBB CHI3L2 CD200R1 RSU1 KLRB1 CD300C DRC9 PRDM1 LMF2 KCNE4 KLF10 STK35 ARL14 CXCL11 FOXN4 SSTR2 ARMCX6 ZNFX1 GIMAP1 RASEF PRH2 RAMP2 DCAF5 SLC30A1 NR1D1 IRX3 PSMB9 KCNK1 PIGU CRACDL OTULIN PRKAB2 RNF43 PCDHGA8 NAT1 NFKBIZ LYPD1 AIM2 ABLIM2 TMEM250 PLK2 ZNF366 KCNA5 ZNF232 BMX SAA1 LIPH RBM24 CDCA5 CCNL2 SH2D1B CENPM TMEM41B OXT SERPINB9 H4C13 ZKSCAN5 OARD1 MS4A6A DIS3L2 RPS6 RBM38 TAGLN GIN1 MINDY4 TRIM61 CENPE RRS1 NTRK3 SLC12A1 MCL1 NUP98 PTTG2 BCAT1 ICAM1 ZSCAN22 ZCCHC7 JUN IPPK PCDHB5 HOXA2 SHC2 F2RL1 AFF1 CHAMP1 SCN8A THSD4 TGFBR3 ACTG2 CD248 GATAD2A SLITRK6 FGF12 RGS2 CD276 LY9 TGFB3 FBXO27 MYMK SLITRK3 GRIA3 CDHR5 CFAP69 PLIN2 LRG1 PABPC1L PARP1 LAMP3 GATA6 ABL2 SELE DLGAP5 MAP7D3 MARCHF1 TAFA5 ZNF585A HBEGF FCRL1 PRR22 THAP8 FHIP2B GEM GFOD1 PTP4A1 PPP1R15B CCR5 STMN2 MPPED1 SDE2 CD8B DDX31 TNFSF11 SFPQ CDK17 NEDD9 SLAMF7 B2M GOLGA3 SIGLEC8 FOSL2 TPST1 NRP2 FOXK2 TOP1 JUND CA1 UBE3C FRMD6 KRTAP5-10 RLIM ADRB1 SH3BP4 KCNK17 CCNO

Column: HEP4-4-724-s001.xlsx-TableS7-Supporting_TABLE_S7_Upstream_Regulators_Estimated_From_the_261_Significant_Genes_in_the_GWAS_Analysis_n_274
Caption: The demographics and clinical features of these 1,920 patients are found in Supporting Table **S1**  Table S1‐S12  Click here for additional data file
Genes (165): IL10RA B2M GNPTAB IFNG CHEK1 DDAH2 ERAP1 UBE2K SPIB IFNL1 RBBP5 HNF4A RICTOR NFKB2 IFNW1 NLRC5 EBI3 PAEP SUPT16H NFX1 TAL1 IRF7 NKX3-1 ABCA4 IRF1 JAK1 RFXAP CIITA BIRC6 RUVBL1 SAFB2 PRKCA SEMA4D PBK PHF20 DRAP1 STAT3 IFNK NPSR1 TNFSF10 PARP9 PRPF19 RFX4 IRAK1BP1 ZXDC UBD APOB LYN TAF9 NR5A1 ITK MT-ND1 TNF RAD23B IL2RG FFAR3 SIGLEC10 ZNF219 IL27 GNG2 RFX3 BRD2 ATR CAMP RFXANK CD2 E2F1 MAPT TBP FASLG DDOST OSM HSPA2 ANXA13 GAPDH GTF2B SMARCA4 DDX4 CNOT7 TAPBP IFNA2 TRPM8 GRIA4 PACS2 SSBP1 MAPK1 IFNE CRP NFKB1 CSF3 SLC9A3 MYRF IL15 IL2 NKX2-3 HSF1 ANXA5 SAFB TNFSF13B SPIC DYSF PML IFNAR2 APOH HSPBP1 PSEN1 CBX5 AP1M1 PCGF1 LSM10 CLCN3 RFX1 APP IL10 IL6 IDO1 EIF4E MTF2 RARA CD40LG SPON2 TRIM24 TAC4 PRDM1 SMC3 HSP90AA1 RAD21 THAP11 IRF3 SIRT1 SYVN1 BOK IL21 CDK9 RFX2 IL1B TAF12 KAT8 ARNT2 CELA1 CBFB ASAH1 ANTXR1 HMGB1 TUBB1 TAP1 SATB1 IFI30 IFNB1 RELA GNAT1 PSMB9 RFX5 ESRRA IK CREBBP EP300 CYP11B2 TRAF2 MT-CO1 LY75 NLRP12 IRF2 CD40 NIF3L1

Column: HEP4-4-724-s001.xlsx-TableS8-Supporting_TABLE_S8_Upstream_Regulators_Estimated_From_the_1_574_Significant_Genes_in_the_Microarray_Analysis_n_3_151
Caption: The demographics and clinical features of these 1,920 patients are found in Supporting Table **S1**  Table S1‐S12  Click here for additional data file
Genes (1741): CRH FANCA RNF144B RAB7A ACTL6A TAF6 SSRP1 IRS1 CD24 NR1H3 TNFRSF1A DDIT3 HLA-E NCOR1 BRMS1 S100B COL18A1 ATP7A RUNX2 FOXP3 NCOA3 IL19 ASCL1 USP7 MST1R NFKBID CD244 BDKRB2 ARNT PRDX2 PIN1 LYN ANG CAMK4 S100A8 HDAC4 BGN TLR5 AGER DGCR8 IFNW1 JAG2 SDC2 DRD1 FRMD6 GIPC1 SPHK2 ST8SIA1 CD38 TAF4B B2M FOXO3 IL7R DRD2 GATA2 CLEC11A NEK7 WNT4 IL18RAP CDK2 MST1 CSF1 HTATIP2 PTPN6 CLEC10A IL1RN SHH CHRM1 CD3E PRDM16 LILRB3 FGFR1 ERBB3 UXT NOTCH1 SSBP2 PRKAA2 NCAM1 FLI1 NR4A3 DACH1 ICAM1 RNASEH2A EDN1 CD40LG LPL TYK2 ARID5A AKT1 DEK RPS6KA4 UCN2 CDX2 CD5 AREG NR2F1 TBX2 TPM3 HIF1A IRAK3 HAND2 LILRB4 TGFB1 EFNA1 RANBP9 EFNA4 ABCG1 PF4 NRAS ZBTB7A SART1 NR1I3 CXCL8 ASAH1 DOCK8 PKD1 PTGER2 NRCAM CSK PRKDC RABL6 NMB PRDM1 LY6E STK4 ABCB4 TRIM37 EDNRA IL4I1 CALR BLVRA ELN ITK NFATC1 SQSTM1 MKNK1 HRG EFNA2 AFAP1L2 BSG FCER1G HESX1 PGR CCL11 APOA4 TNFRSF25 MAPK10 PLCG1 RACK1 CPB2 CISH SIGIRR SP110 GRHL2 CSF3R NLRP12 HUWE1 TEK FZD8 CR1L NFIL3 RHOB SLC9A3 NPLOC4 MSC HIF3A PDLIM2 MED1 IGBP1 HMGB2 CSHL1 KITLG STK40 AMOT HOXA13 HSPG2 SKI ADORA2B HSPBP1 CCK RNASEH2B ILF2 MAP2K2 ARHGAP21 APC PPBP NME2 RELA HRH3 RASGRF1 YY2 SPDEF EFNA3 AHR TNFRSF10B GATA4 BCL2L11 NCOA5 PLEC PTPRC GAB1 NAB2 FAT1 BRCA1 CRY1 ZBTB16 DEPTOR RHBDD3 VDR TNFRSF8 C5AR1 MAP3K12 BCAS3 ADM STAT4 STX11 OSM HSP90AA1 IFNL4 EIF4E NRIP1 HES5 LTB4R PLAA FOXM1 UGDH EGR3 TOB1 GDF9 PTAFR MYOD1 RXRB TNFRSF14 FOXO1 POU2F2 BUD23 CCL5 RAC2 ANGPT2 PGF IL36A PTK2 MLLT3 TAC4 KCNN4 STK38 LPAR3 CHUK FABP5 SRSF3 CD2 CCL4 ZNF91 TCIM MMP2 PIM1 PTH IFI16 TRAF3 UCN CXCL10 IL26 CCL22 SMAD2 TBP LGALS1 ADCYAP1 IL16 PRKAG3 AXIN1 ZG16 ACER3 JUND EIF2AK3 IL10RB NAMPT IRF4 SCARB1 RARG BRAF RHO NR5A2 GPX4 SMARCD1 COL1A1 IKBKG C3 GAS2L3 KAT2B CCNA1 OLR1 ZIC3 PRKACA GCLM TASP1 EIF2AK4 BMP2 IGF1R MXI1 NOS1 TP63 HCAR2 EPOR ATP1A2 YY1 ATF7 NEK6 IL10 IL20 CAT ZNF43 FOXP1 IFRD1 TNFRSF12A MTOR CGAS SETD2 PRKCI SRC AMOTL2 CTSG IFNA6 ITGA5 KLF4 NPFF HES6 IFIH1 ANXA2 MAP2K1 NPPA NFIX HS6ST1 SIRPA RORC DUSP10 CD44 VCP RNF2 AGR2 CD14 DECR1 GHR KLK8 RRM2B SPP1 A4GALT CHTOP MAPK15 IFNGR1 WNT3A MAVS VLDLR HES1 YWHAE ZBTB17 MTTP S100A11 IL36B BRD2 NELFA EEF2K P2RX7 USP37 ORAI1 S100A4 KCNIP3 SAFB2 PLA2G2E LIPE HAS1 BCO1 HSPB6 NKX3-1 ZNF451 E2F5 AR WNT3 TRB MMP1 CSF1R HOXA3 CNBP MIF NANOG MAPK8 RIGI AHSG C3AR1 SFRP2 NUPR1 IL22RA2 ERG NFKBIB NDRG1 MEOX2 MITF CFTR DGKH MYC OSCAR NMNAT1 NFASC RUNX1 HNRNPK MYB CCN2 ETV5 GNA15 NTN1 ITGB3 SLPI CD36 CELF1 IL36G PSEN1 XPO1 NCOA2 FBLN5 RPS6KA3 ZNF100 BNIP3L IL18R1 GAS6 MAP3K14 ZBTB20 SBDS MAPK13 GAL HIPK2 S1PR2 LBP JMJD1C CRP KDM2B LRRC32 SMAD4 FYN WWC1 STING1 SOX3 NOS2 SOCS3 IFNG ONECUT1 TLX1 FOXO6 BMP15 CD80 FGF4 CDKN1B CDC73 PDGFRA IFNLR1 TSC1 BCL11B PALS1 CYCS LTA PRMT5 VSIR ZFYVE16 F10 NKX2-3 RET CASP8 RPS3 CTF1 HLTF SMO IL37 PAF1 AURKA CYP4F2 ABCA4 IL3 IL25 CDK8 IL20RA VIPR2 TWIST2 PRMT1 XIAP SIN3B HGF TPSD1 KAT6A KLB TLR6 MUC1 SMARCE1 TGM2 CNTF AIRE TRPV4 CEBPG GATA6 RGS10 AFP ALOX15 IRAK4 TMSB4X PRNP SHC1 CIITA SPI1 NELFB RND3 EHF DICER1 EZH2 ERN1 HPSE MGAT5 UCP1 LPAR5 CD6 COL17A1 SENP6 COL7A1 LEPR CYBB KIDINS220 SHARPIN IFNL1 DDB2 NRTN TNFSF13 LCOR LPAR2 TIAM1 GNA14 TAB1 EPO SMURF2 POU5F1 RYR2 HDAC3 FOS EPCAM AMOTL1 ALB SLAMF6 NTRK2 IGFBP7 NR3C1 SOX1 HOXB9 BCL6 CNOT1 ERC1 SYK POMC DPP4 SMAD1 TSC22D3 NCR1 BCL10 ZNF217 MEN1 HSD11B1 RBM38 CREM PCGF2 CXCR4 ITGB2 PIAS2 PROS1 TGFBR1 WWTR1 MRC1 FGF13 CABIN1 RHOH RPS6KA5 ZNF708 CYP2C8 RAD21 PELI1 TNF EIF3E PTP4A2 SH2B2 TSLP FANCC USP18 CARM1 EP300 TAF4 IL13 GNAI3 PRL CYP27B1 ELK3 ADRB3 SMOC2 STX2 RBBP5 GSK3B SOD2 CORT PLAT ZNF431 MECOM SPHK1 COL9A1 FGFR2 ELOA GLI2 GTF2B JAK1 RBL1 GH1 CYP11B2 TAF9 WRN KDM3A EIF2AK2 HAVCR2 RNF31 AIMP1 RARB SAMSN1 RORA NFATC3 MMP12 PSMB8 TRAF3IP2 TBX21 TSC2 GZMA NLRP3 LY96 ZNF429 PRKD1 CTLA4 CCL3L3 TPPP3 GABBR1 IL17F TNFSF12 GDF15 CARD9 AKIRIN2 ATF4 KCNMA1 CRYAB RELB FADD CD86 KL GRK2 FBXO25 PELP1 SCP2 PTGS2 HSPD1 CBL PLK2 DVL1 TERF2IP CHRNA7 TNFSF13B AGTR1 TIRAP RBCK1 WNT1 GAST IL2RB CDK1 RAMP1 ZMYND10 EHMT2 CDKN2A EGR2 ZMPSTE24 JAG1 CKS1B GJB1 LPIN1 BSCL2 CXCL2 IRS2 EGF TBX1 MMP9 CHST15 MGP IFNA17 EFNA5 P2RY1 NFKBIA IL15 NUCB2 PPP2R1A ATP8A2 PDGFB KLF9 CACTIN YBX3 PLAGL1 C1QA RASSF8 NR4A1 CDK5R1 INHA PLG IGFBP2 DMP1 VHL TNNI3 PPP1R15A NDN THRA IRF8 TGFA PRKCQ DHX9 IKZF2 GPR132 IKZF1 EGFL7 CALCR BCO2 HMGB1 ZMIZ1 ACE2 RNF187 NCF1 BAG1 MAP2K4 NGF MEP1A PLA2G10 ADAMTS12 MEF2C LTB TNFRSF10A TSC22D1 ELANE HSF1 NFATC2 LTB4R2 APLN ACOX1 NPC1 RNF20 IL1R1 VIP ABL1 IL31RA THBS1 EGFR CSF3 EWSR1 RPS6KB1 SERPINA1 IFNA14 SERPINE1 CRADD NCKAP1L WT1 KLF5 PARP9 ETS2 EOMES TET2 IFNAR1 COMMD3-BMI1 IRF1 BMX LPIN2 TRADD NOX1 PPP3CA CCR2 TLR4 GPS2 HERC5 HAS3 MEIS1 KLF13 TOR2A IGFBP5 PAX4 E2F3 HOXA10 LTF IL33R RIPK1 CCN5 FUT4 PLA2G2D CFLAR TFRC WDTC1 ADAM17 LAT2 CREBBP THAP11 GPR68 ADIPOQ UBE2I IL36RN TXNIP CGA ADCYAP1R1 TOX NUMB ATP7B F7 MCOLN2 VEGFA CHIA ATF3 DMD S100A9 TYR IL17RB PHLPP1 OSTM1 FOXL2 INSIG1 LCN2 NOD2 MAL GLDN BIRC3 A2M RASSF1 SOX9 LECT2 AGT CSF2RA PLCE1 OGA BATF3 DCAF1 MEF2D MED12 PAX3 ORM1 GADD45G HLX LRP5 TRAIP MMP14 YWHAQ USP28 CFL1 IL22 DYRK1A TRIM24 BMP4 KCNE3 IGF2 YAP1 DAB2IP CRY2 GADD45A HMOX1 CEBPB EPAS1 ADORA3 IRAK1 TRAF6 PCBP2 MTF2 IFNA2 ROR2 SULT2B1 NFKB1 ETV1 ERVW-1 ACOD1 IFNA8 INSR HDAC7 NR1H2 LGALS12 NPC2 STAT5A GFI1 NCOA1 LGALS8 FGF1 IL2RA GNA13 LRP6 TRIM38 EGR4 DCN VTN NME1 DPH5 EREG PRKAA1 CDK4 SPTBN1 GATA1 TNFRSF4 TNFRSF6B CD40 IPMK TCF12 CHEK1 HEYL IL17A GLRX CDKN3 TLE1 KLK4 ADORA2A TWIST1 ENG IL27RA NOS3 TYROBP SUZ12 CTR9 HOXD3 ELK1 S1PR3 TRIM25 MAP3K3 CCL1 ZEB2 ID3 PROC ADRA1D COL1A2 MAPKAPK2 IL24 TBK1 TGFB3 NFYA TRIM8 FGF7 HSPA9 MAPK8IP1 PPARG SCGB1A1 CCR6 XDH SREBF1 CBX2 MLANA C9 HNRNPU LTBP4 TIMP3 IAPP TIA1 HEY1 PIM2 MUC2 ATM PILRB PAX6 TNFAIP8 IL12A IL2 VAMP3 S100A6 ZNF300 RAF1 IL18 DCTN4 RAPGEF1 INHBB PRKCD CCL15 PCDH11Y CBX5 PPP2R5C LRAT HOXB5 SFTPA1 NFKBIZ HTR7 SOAT1 STRAP IFNK IL9 SMAD7 CTNNB1 SERPINF1 BCL2 ACVRL1 RAP1B FLT3LG PRKCZ ADRA1B CNR2 MAFF LPAR1 PDE4B SMPD1 SLAMF1 SMARCA1 AKAP13 RLN2 ATF6 CEBPD IFNAR2 TGFB1I1 CXCL12 IGF1 MELK BCL3 GNL2 MAD1L1 HEY2 PIK3R2 SMPD3 KDM4A ANGPT1 TYMS STK16 VCAN SEMA3F ZNF85 TRPV1 FGF19 PTGES3 APOBEC1 CLDN7 KCNJ2 PLCG2 CCNT1 PPP5C GFER CBFB SERPIND1 GRM3 STAP2 PPRC1 PDGFD TFAP4 LGALS3 N4BP1 DCC HLA-B ING4 FGF2 FOXO4 IL4 ABCA1 GCLC PCSK9 IL5 CBX7 APBB1 TNKS CITED2 TCF4 DLL1 PPM1B PTGES MTA2 GNAQ SELE CDC42 HYAL1 GATA3 HDC OSMR IRF6 KRIT1 BAG4 HIC1 NUCLEOLIN MAP2K5 PDCD4 PPT1 HSPB8 HNRNPC EIF2S1 TNFAIP3 E2F6 CCL3 ARID1A TEAD4 CIC HOXA1 IGFBP3 OTUD7B RLIM OPRM1 IL12B FOXN1 FAS VAV3 SMAD5 UNC5B NRG2 CSF2 IKBKB E2F4 PBRM1 GATA5 NEDD4 ASCL2 SERPINB5 KMT5B FOXA2 IL32 G0S2 ZNF528 RUNX3 TLR7 PIAS4 SPRY2 EPHX2 HMGA1 RETN CCR1 FBXO42 ARRB2 GPR32 NBEAL2 CIP2A SCD CBX3 IFNA4 POLR2A GAPDH BMP7 PTGS1 UFD1 VAV1 CD28 SAFB TICAM2 PRTN3 DUSP1 KCNIP2 KIF3A IBSP SMC3 NFYC DESI2 IL2RG TLR3 SERPINA3 LEP HNF1B MTPN FGFR3 HDAC2 NCR2 PER1 PLA2G4A ERBB2 PLA2G2A KDM1A IL23A GRP SH3KBP1 HBB ATF1 MAP2K7 REL STK11 CYP2C9 CRHR2 IL6ST GPX1 PPP3CB IRF7 JAK3 RNASE2 GSTA4 SP100 TLR9 TRAF7 ATG7 SIRT1 ZMIZ2 F2 XRN2 ERBB4 CXCL1 SERPINE2 KDM4C CRIP2 ADRA1A F3 KDM5B THPO PRKAR2B SMARCB1 BPIFA1 RB1 LMNA IFNA10 TLR8 CDK9 LRP1 PARP1 ALOX12 HNRNPA2B1 ESRRG IL17RA IFNB1 F2RL1 NFKBIE URI1 PTEN ACKR1 MAPK7 SMAD3 FOXD3 MAML1 TEX11 APOE IL6 CDKN1A ADA PAX5 TICAM1 IL31 GNA12 KLF7 CST3 TRIM33 PI3 NRG1 PTPRR MAPK9 KRT5 FURIN BDNF TCF3 LILRB1 MYD88 SELP PROK1 JAK2 HLA-A CRHR1 FCGR2B MAP3K1 BPI NUMBL ITGB4 HOXA5 ST14 NREP IRF9 UBE3A CYSLTR2 NFKB2 PRKCB LIN9 PLD1 RBL2 RAPGEF4 RPL19 MXD3 NOX4 CYP2J2 ID2 CKS2 HSPB2 USF2 MAP3K7 SOX2 NELFE CTBP1 PLAUR PDE3B BRD4 NEO1 PON1 YOD1 E2F1 UTS2R CREB1 DTX1 TLR2 NGFR LCK SASH1 FOSL2 CDC20 BAG3 KIT HS6ST2 S1PR1 RING1 SLC51A EED NOG BCOR SAA1 MAX PIK3R1 TLR1 CYBA ELP1 MEF2A SP3 GNB1 PNPT1 ADAM8 TRAF4 BRCA2 GCG AIF1 PADI2 NAA10 NOD1 TFDP1 ESR1 PTBP1 TP73 IL11RA FLII CCL21 NCOR2 MAT1A BTC IFNE CCR5 ENO1 PTX3 SLC12A3 PTGDR2 CDH4 CHD4 ADAM12 NTRK1 TNK1 FGF21 WSB1 RAC1 RBX1 MAPK3 NOSTRIN MSR1 CLEC7A TNFSF14 IGF2R SOX11 PER2 RBP3 SRSF6 INTS11 PELI2 PTHLH SELPLG DYNLL1 PROK2 SOCS1 TMEM9B KCNA3 POU2AF1 NKX2-1 ELAVL1 CLOCK SKP2 GDF2 IFNA16 PRF1 ID1 HNRNPD GLIS2 TBX5 COP1 CHI3L1 INS ZNF254 PPP2CA VGLL3 FSHB GZMB RAB4A PTPN11 LIPG FCGR2A FHL2 PARM1 FLT3 WNT5A NELFCD ITGA4 INHBA TFAP2A KLHL21 ELK4 PPIF FPR2 ZFPM1 ORMDL3 STAT1 EBI3 GNLY PYCARD STAT5B HTT MXD4 HRH1 DAXX PAEP HNF4A CAV1 CDH1 ELL BIRC2 TFAP2C BACH2 SP6 GTF2I EBF1 GNA11 OMG AHI1 B4GALT6 ZC3H12A LRPAP1 LDLR CSF2RB TPSG1 SP1 APLNR RCAN1 NR4A2 NR1H4 EGR1 FOXC2 ACP1 PPARGC1A MERTK CHRM3 P2RY2 MACROH2A1 NOTCH3 HSPB3 THRB MOG FOSB TNIP3 TANK INHBC SMARCC1 DDX17 ADAM10 CYP8B1 PTGIR CC2D1A HOXA9 TGFBR2 BMAL1 TNFRSF18 IKBKE ZNF467 CXCL3 PDCD1LG2 C7 PTH1R USF1 HDAC6 CNR1 MMP8 RHOA MAPK12 TREM1 PHGDH IRF2 TRAF2 EGLN1 NLRC5 MDM2 ADAM15 PRKCE ETS1 ITGAV FOXA1 TNFSF4 TNFSF10 IL21 AATF PSMD10 JUN IL17D HIVEP2 ECSIT PDE3A CD200 PTGER4 TAC1 LEF1 KLRB1 CD160 YBX1 GMNN CD48 SMARCA4 NQO1 ALOX5 IL17B E2F2 STUB1 FGF8 CDC27 IL10RA CASP9 IRAK2 HRAS GFI1B DKK1 ING1 GPER1 RBPJ GNAI2 OGG1 ACKR2 IL36R SDC1 KRAS RNASE1 TNC SH3TC2 KNG1 SMAD6 CTSK KLF2 PLAU TXN TAL1 SOCS6 TOPBP1 ENTPD1 DUSP4 RXRA MAPK14 NFE2L2 CPEB1 SIRT6 NF2 CRTAP KRT17 TCF7L1 SPARC TRH BATF2 EPHB4 CLU UCHL1 TGFB2 CEBPE CYP27A1 CXCR2 F2R ICAM5 TNFSF15 ZAP70 BIRC5 MEMO1 SATB1 EFEMP1 STAT6 AVP CHADL TERT PRKG1 IL1A SARM1 MXD1 FOXF1 IL18BP SIN3A GNL3 CRLF1 CMKLR1 BTK GFRA2 MVP IL27 CDK5 TCL1A CD274 APP ZNF665 TRIL AJUBA WWP2 ITGA3 GJA1 PRKCA ATF5 CXCL13 ITCH ZBED6 STAT3 ID4 VIPR1 FABP4 CCL2 BTNL2 MAP2K6 C5 PAK1 CYLD IL7 PDCD1 DNMT1 LIF PTGER1 KRT14 EPHB1 PDPK1 CUX1 MAFB EIF4G2 IFNGR2 CASR SPIB FBN1 STAT2 VAV2 RDH8 IL1RAP EMD SRPK1 IRF5 IL11 CXCR3 HLA-DRB1 H3C14 SGK1 TAF12 CBX4 ARL5B CALCA MMP7 SP2 SRF CPE MED14 TREM2 ARRB1 TNFSF9 SUPT16H RB1CC1 MAPK1 DUSP14 IRF3 FASLG GNB2 CCND1 GLI1 PPARA RETNLB CCN1 MAP3K5 HNF1A LY6K ACTN4 TRPA1 PLK4 ZFP36 RGS19 RPL22 CEBPA LRP4 PIKFYVE PRLR MSTN ZNF281 PTK2B SRA1 ATF2 PARG DDX5 PDX1 MYBL2 ATOH1 GNRH1 FBLN2 TP53 PTPN2 CYP7A1 LPA MAP2K3 TPT1 CLCN5 KLF6 ADGRF5 ITGA9 JUNB ACVR1C B4GALNT1 ESR2 IL9R TACR1 TNFSF11 FGF23 RPSA MSX1 LGALS9 SERPINB7 CAMP FOSL1 FGFR4 IL1B TNFRSF9 IL33 ELF4 IFNA21 IL6R GNL3L FN1 MET NPM1 PHB2 MAP3K8 RIPK2 GLI3 DUSP5 PTPRJ IFNA7 SHOX NR3C2 BMP6 RASSF10 ITGB1 CD47 RARA TNFRSF1B JARID2 CCL19 SOD1 NEDD9 CLIP1 MNT HDAC1 IFNA5 UGCG ASH1L TG

Column: HEP4-4-724-s001.xlsx-TableS9-Supporting_TABLE_S9_Common_Upstream_Regulators_n_149
Caption: The demographics and clinical features of these 1,920 patients are found in Supporting Table **S1**  Table S1‐S12  Click here for additional data file
Genes (93): EBI3 B2M TBP RAD21 CBFB SAFB2 NLRP12 IFNG ABCA4 PRDM1 HNF4A IRF7 IL6 NFKB1 TRAF2 IL10 PARP9 IFNL1 IL15 SIRT1 LYN FASLG IRF2 HSPBP1 IFNAR2 SMARCA4 MTF2 GAPDH CD40 TNFSF13B CBX5 TAF12 SUPT16H IL1B SATB1 IFNB1 GTF2B EP300 E2F1 RELA NFKB2 TAF9 SPIB IRF3 THAP11 IL2 CYP11B2 PRKCA IFNW1 CDK9 ASAH1 SLC9A3 TAC4 TNF CRP IL10RA IFNA2 TAL1 EIF4E OSM PSEN1 CHEK1 ITK CAMP IL27 SMC3 CREBBP CD40LG PAEP NLRC5 CIITA IL2RG CSF3 MAPK1 IFNK NKX2-3 RARA HSP90AA1 IL21 BRD2 NKX3-1 HMGB1 IRF1 CD2 JAK1 HSF1 TRIM24 IFNE RBBP5 TNFSF10 SAFB APP STAT3

Column: HEP4-4-724-s001.xlsx-TableS10-Supporting_TABLE_S10_Genes_With_Expression_Levels_That_Were_2-Fold_Higher_or_Lower_in_PBC_Group_2_Versus_PBC_Group_1_n_195
Caption: The demographics and clinical features of these 1,920 patients are found in Supporting Table **S1**  Table S1‐S12  Click here for additional data file
Genes (183): ANKRD22 GZMA MT1E CXCL11 CCR5 SIT1 EVI2A LTF CCR2 ITM2A SLAMF7 CCNB2 CD72 MND1 LYPD1 UBE2C HLA-DMA NELL2 STK17A BANK1 KIF15 FA2H TLR7 MYO1G TLR10 BUB1 KCNN3 MMP2 LTB KCNE4 ASB2 PTTG1 APOBEC3G GBP5 ABTB3 TAGAP MTMR11 CXCL9 TIFAB ADAMDEC1 SH2D1A SLITRK6 HOXC4 CXCL3 STMN2 CD48 IL6 JAKMIP1 CEP55 ZBED2 CYP27B1 SIRPG NKD2 PRDM1 MYO15A CAPG MYC GEM KCNJ10 PNOC RAD51AP1 BTLA DNAJC5B FCRL2 USB1 HLA-DQA1 CD40LG CXCL8 ENHO PTTG2 NDC80 NLRP7 TRAT1 ICOS CD3D ADCY10 CD79B HLA-F KIF20A SAMD3 SLC2A3 FILIP1L CXCL10 EAF2 CREB5 CD96 TREM2 XCL1 MT1X AIM2 UBD GPR18 GPRIN2 DLGAP5 CDK1 LMF1 RGS1 FASLG PHACTR1 MARCHF3 CTNND2 PBK SLC7A1 DHRS9 SPC25 ICAM4 TTK SPIB CHI3L2 SOCS3 PLAUR MZB1 CD8B HJURP TNFRSF17 ITGB8 EGR2 IDO1 CXCR3 TRIM59 H1-5 WNT10A CENPM CD52 CLEC12A NCR3LG1 PDLIM3 CLDN4 ALOX5AP KRT80 MELK LAMP3 ASPM FDCSP B3GNT5 THEMIS TLR8 H3C2 CDT1 MAFF VGLL3 HLA-DMB CXCR6 GZMK SGO2 MS4A1 KIRREL1 CCL2 HOPX CDCA2 MFAP5 ST8SIA1 LY9 JCHAIN IER3 CCL19 CCL5 CENPF FCRL3 FAM124B TRAF3IP3 ARL14 CDCA7 DCANP1 ALDH1A3 SLC6A8 LAX1 HEPACAM NUF2 CCL18 PTPRCAP SLAMF6 SEPTIN1 NR4A3 LEF1 CCL11 P2RY10 CD83 CENPE IFNG GPRIN3 SLFN13 PALM2AKAP2

Column: HEP4-4-724-s001.xlsx-TableS12-Supporting_TABLE_S12
Caption: The demographics and clinical features of these 1,920 patients are found in Supporting Table **S1**  Table S1‐S12  Click here for additional data file
Genes (12): TNFRSF13C MZB1 TNFRSF17 HLA-DQA1 CD79B LTB HLA-DPA1 MS4A1 JCHAIN CD52 HLA-DPB1 BANK1

Column: HEP4-4-724-s001.xlsx-TableS12-Unnamed_3
Caption: The demographics and clinical features of these 1,920 patients are found in Supporting Table **S1**  Table S1‐S12  Click here for additional data file
Genes (13): ASPM CENPM KLRD1 CDT1 NKG7 CD3D CD52 CDK1 HOPX CCL5 UBE2C CENPF GZMA

Column: HEP4-4-724-s001.xlsx-TableS12-Unnamed_6
Caption: The demographics and clinical features of these 1,920 patients are found in Supporting Table **S1**  Table S1‐S12  Click here for additional data file
Genes (8): GZMK KLRB1 KLRC1 GZMA KLRD1 NKG7 CD160 XCL1

Column: HEP4-4-724-s001.xlsx-TableS12-Unnamed_9
Caption: The demographics and clinical features of these 1,920 patients are found in Supporting Table **S1**  Table S1‐S12  Click here for additional data file
Genes (7): FOLR2 MSR1 MARCO MS4A6A C1QA LIPA C1QB

Column: HEP4-4-724-s001.xlsx-TableS12-Unnamed_22
Caption: The demographics and clinical features of these 1,920 patients are found in Supporting Table **S1**  Table S1‐S12  Click here for additional data file
Genes (8): FABP1 CRP MST1 SERPINA1 SAA2 APOB CYP2B6 ABCC2

Column: HEP4-4-724.nxml--Upstream_Regulator
Caption: in both GWAS and microarray analyses, we identified 10 downstream molecules of IFNG in **6**  Downstream Molecules of CD40LTNFRSF17HLA‐DQA1LTBCCL5TM7SF2TNFRSF13CYBX3
Genes (39): IFNG CENPF CCL18 LTB TLR8 CXCL10 CCL19 GZMA CYP27B1 CD72 SPIB CD48 EGR2 SLAMF6 CCR5 CXCL11 CDK1 CCL5 PLAUR CD40LG SH2D1A CCL2 CCR2 LTF CXCR6 SOCS3 CXCL8 ICOS FASLG TLR7 LEF1 CD96 CXCL9 PRDM1 CCL11 TLR10 CXCL3 CXCR3 MMP2

Column: HEP4-4-724.nxml--Downstream_Molecule
Caption: in both GWAS and microarray analyses, we identified 10 downstream molecules of IFNG in **6**  Downstream Molecules of CD40LTNFRSF17HLA‐DQA1LTBCCL5TM7SF2TNFRSF13CYBX3
Genes (6): CCL5 YBX3 TNFRSF13C LTB TM7SF2 TNFRSF17
